Paper: PMC3534220
Source: Rummagene, which extracts columns of genes from supplementary tables. Genes are given as human symbols even where the study used another organism, and not in the table's order.

Column: 1471-2105-13-104.nxml--Hubgene_symbol
Caption: Table **3**  Performance for MEME searching for short linear motifs in a realistic motif discovery scenarioGRB2YWHAHCLTCCCNA2FNTAIGTASPCNARB1PPARGDYNLL1NEDD4TRAF6CTBP1CCNA1GIPC1YWHAGEPS15UBE2IGGA2YAP1
Genes (19): CCNA1 CCNA2 CLTC CTBP1 DYNLL1 EPS15 FNTA GGA2 GIPC1 GRB2 NEDD4 PCNA PPARG RB1 TRAF6 UBE2I YAP1 YWHAG YWHAH
